Paper: PMC5888129
Source: Rummagene, which extracts columns of genes from supplementary tables. Genes are given as human symbols even where the study used another organism, and not in the table's order.

Column: AJMG-177-301-s001.docx-0-Deafness_Genes
Caption: Table S1. The 109 deafness genes. Table S2. Primers used for amplification and sequencing of TMC1. Table S3. MassARRAY SNPs primers for PCR amplification and extension. Table S4. All variants identified by targeted NGS of XJA, M126, M372 families  Click here for additional data file
Genes (14): ILDR1, TSPEAR, MYO1A, ACTG1, GJB6, ESPN, SLC26A4, LOXHD1, PJVK, COL4A4, PAX3, PRPS1, TECTA, CLDN14

Column: AJMG-177-301-s001.docx-0-Deafness_Genes_1
Genes (13): PCDH15, COL4A5, USH1C, BSND, MYO3A, TJP2, CLPP, LRTOMT, SLC26A5, KARS1, PTPRQ, DIABLO, ESRRB

Column: AJMG-177-301-s001.docx-0-Deafness_Genes_2
Genes (14): CABP2, RDX, KCNE1, TMC1, EYA1, SMPX, USH1G, GPSM2, MYO6, MARVELD2, CLRN1, PDZD7, COL4A6, DIAPH1

Column: AJMG-177-301-s001.docx-0-Deafness_Genes_3
Genes (14): KCNJ10, COCH, SNAI2, CCDC50, DIAPH3, PNPT1, MYO7A, COL9A1, SEMA3E, USH2A, TMIE, EYA4, MITF, GRHL2

Column: AJMG-177-301-s001.docx-0-Deafness_Genes_4
Genes (14): WFS1, KCNQ1, FOXI1, NDP, MSRB3, SOX10, GRXCR1, POLR1C, COL9A2, CDH23, TMPRSS3, SERPINB6, DSPP, COL11A1

Column: AJMG-177-301-s001.docx-0-Deafness_Genes_5
Genes (13): STRC, SIX1, CEACAM16, TNC, OTOA, EDN3, HARS2, CRYM, POLR1D, KCNQ4, GIPC3, COL11A2, MYH14

Column: AJMG-177-301-s001.docx-0-Deafness_Genes_6
Genes (13): TPRN, POU3F4, MYH9, OTOF, COL2A1, LARS2, GJB2, SIX5, TBC1D24, HGF, GSDME, EDNRB, CHD7

Column: AJMG-177-301-s001.docx-0-Deafness_Genes_7
Genes (12): CIB2, GJB3, TRIOBP, SLC17A8, COL4A3, POU4F3, LHFPL5, HSD17B4, MYO15A, ELMOD3, TCOF1, P2RX2

Column: AJMG-177-301-s001.docx-3-Gene
Genes (12): DSPP, BSND, POLR1D, LARS2, OTOA, TMC1, P2RX2, PCDH15, CDH23, GRHL2, DIAPH1, GJB2
